Paper: PMC5998943
Source: Rummagene, which extracts columns of genes from supplementary tables. Genes are given as human symbols even where the study used another organism, and not in the table's order.

Column: btx731.nxml--Target_protein_name
Caption: dataset and confirmed 22 of these novel DTIs as supported by other existing evidence (**Table 2**)  Top ranked 25 novel DTIs predicted by DDRRXRAESR1PGRHCAR3ADRB2DRD1CHRM2HTR1BABCC8CHRNA4SCN5AKCNK5GRIK2CYP1A1CYP2C9CYP11A1CYP21A2CYP2E1GABRB2OPRM1GABRA1HDAC4
Genes (22): SCN5A GABRA1 CYP21A2 RXRA HDAC4 ADRB2 HTR1B DRD1 CYP2E1 CYP11A1 GABRB2 CYP1A1 OPRM1 ABCC8 CHRNA4 GRIK2 CHRM2 PGR CYP2C9 KCNK5 ESR1 HCAR3
